Gene lists read by software from the paper's tables and supplementary files (Rummagene). Names were converted to human gene symbols, whatever the organism studied; row order is not kept.

Genes (93): PAMR1, FLRT2, PDGFC, SORCS2, EPHB4, FXYD5, GALNT2, ITGAM, ENTPD5, SH2D1A, COLEC12, CLMP, FAM3C, ANGPTL4, TREM1, LAIR1, CD302, CLEC5A, CRNN, CSTB, ASGR1, SERPINB8, CCN5, HSPG2, METRNL, TNNI3, NUCB2, TAFA5, CRIP2, CD93, CD74, PDCD1, SIRPB1, CCL23, DLL1, PI3, IL16, SDC1, CDNF, SIGLEC10, SPINK5, CANT1, TMSB10, PODXL, KLK4, SPP1, TNF, ROR1, ICAM4, TNFRSF4, IGFBPL1, DSG4, LTBR, TNFRSF14, GLRX, PRTG, VSIG4, LRIG1, CLEC1A, MATN2, SOST, PODXL2, LILRA5, AGR3, IFNL1, NECTIN4, LGALS7, CCL21, DSC2, PCDH1, FCRL1, CTF1, BLVRB, DPP10, WFDC2, HS3ST3B1, ITGB7, HAVCR2, PCDH17, ACAN, CST6, MMP7, RELT, RARRES2, BAMBI, CXCL10, CCL20, CALR, NTRK3, TFF3, KLK11, SPOCK1, RTN4R
Column: ALZ-21-e14214-s001.xlsx-S17-Supplementary_Table_S17_Plasma_proteins_associated_with_Hap_A_in_normal_controls

Paper: PMC11772736
